Source: Rummagene, which extracts columns of genes from supplementary tables. Genes are given as human symbols even where the study used another organism, and not in the table's order.

Genes (10): MAN1C1 PIGV COLGALT2 GALNT17 GLT6D1 ST6GALNAC6 GALNT14 SIGLEC1 LFNG ABO
Column: 12864_2019_Article_5786.nxml--Gene
Caption: for the individual OS (Additional file 3: Figure S3 for DH and Additional file **4**)  Significant SNPs assigned to candidate genes for oligosaccharide synthesis in Danish JerseyABOGALNT17MAN1C1ST6GALNAC6GLT6D1PIGVLFNGGALNT14COLGALT2SIGLEC1

Genes (144): ATP11B FLCN ZNF639 NEDD9 TCEANC2 SV2B IGF2BP2 QRSL1 EHHADH USP13 THPO FBXO34 CDYL PPM1H VPS8 PDE4D SLC35B3 SH3RF2 EML6 XYLT1 TTC4 TRMU PHACTR1 FERMT2 TRIM27 TACR1 SST MAP4 DDC TBC1D4 SNX5 B3GALNT2 RETN AMBRA1 TMEM40 ALG3 FARS2 SPATS2 CDC25B RHBDL2 APPL1 DDX10 TFAP2A MPZL1 MOXD1 LIPH SLC12A1 CDK19 STBD1 ATPAF1 FBXO36 B3GNT5 PAK1IP1 ATP8B4 GMDS SCGN TXNDC5 USP24 PRDM13 MAP3K13 RBMS3 CSTA CACNA1A MACF1 TOX2 PEX7 ERC2 TRAPPC9 ADCY5 WWP2 SSR1 GLT6D1 SNRPA1 UBXN7 KCNK17 LAMA4 AP5S1 HEG1 MCF2L2 RFC4 MCCC1 SRGAP2 EIF4A2 LSM3 REV3L DCUN1D1 EEF1E1 F13A1 AP2M1 MAK H1-2 APBA2 ADTRP ATP1A4 DGKG KCNK9 ELOVL5 ZYG11B EPG5 RNF19A PCP2 HFE SHROOM3 SNRNP48 CHRD RAF1 LPP ITGB5 SCN9A DCTN1 ACSL3 PTPRM EIF4G1 CLDN16 NT5M ADAP2 PAEP FETUB RTN4IP1 SLC9A9 KLHL6 CLCN2 TP63 MASP1 RWDD1 TMEM41A CFAP91 POLR2H CCDC92 OSBPL11 OTOF GSTA5 RUNDC3B BMP6 ADIPOQ RIOK3 PALLD DSP PLPP7 CNGB1 FHIT MARCHF8 EFCAB14 ZRANB3
Column: 12864_2019_5786_MOESM1_ESM.txt--wikigene_name
Caption: The entire set of GWAS results are presented in Additional file **1**  Table S1. Significant SNP markers (FDR < 0.10) for milk oligosaccharides for Danish Holstein. (TXT 317 kb)

Genes (358): TRIM62 EPHX1 LAT2 DAW1 RAPGEF1 CASP9 SLC9A1 RABGAP1L SLC44A2 POM121C LAPTM5 MORN1 CCDC81 PPP1R26 TNR MED27 ABO RER1 EHMT1 RORA CAB39 NCAM1 ARMC9 GPR52 PRRX1 ADK AGRN ACSS1 SESN2 ZER1 RB1CC1 CALN1 NUCLEOLIN RFC2 KDM2B FMO1 SH2D3C GTF2I GPR176 CCDC85A NIPAL3 SULT6B1 EIF2AK1 TGFB1I1 STRBP ANKRD16 ICE1 TRPC3 DUSP22 DIS3L2 FAM20A FBXW5 CACFD1 PIK3C2B EDF1 FKBP6 PLXND1 HEATR5B SPATA3 PAEP RNF24 COPS7B MTMR9 SYF2 CLIP2 GTF3C5 MACROH2A1 ACBD3 SIGLEC1 PYCARD DDX31 LRSAM1 ABCA2 ABHD12 SLC43A3 SURF6 PARD3 PUM1 HCN1 UBOX5 NAIF1 BSDC1 TRIM50 CROCC AXIN2 TPST1 ALPI DENND11 CPS1 EIF2AK4 QPRT NCMAP ZNF804B FUBP3 METTL27 DPYD MFN1 GORAB GTF3C4 ITGAL MVP KIF17 KAT8 KCNAB1 ADAMTS12 INPP5E APMAP CEP104 SRRM1 TTF1 PYCR2 FGF2 FAM167B KAZN RHBDD1 TMC7 CUX1 NOL9 SOX5 SELENOS FRMD6 NSUN5 GAPVD1 PRRC2B SLC28A3 RBBP4 GNB1 PDPN RALGPS1 OR7D4 FHIT PKN3 CALD1 TRNAU1AP GRHL3 SP140L CRB2 ADAM33 CDC42EP4 TENT2 PMPCA DENND1A NUP214 ISG15 GFI1B TRAF2 FBXO36 S100PBP SPTBN1 CRCP STPG1 VPS39 ADGRD2 NPHP4 IMPA1 GPSM1 SLC13A2 FCN1 SARDH LCN2 ORAI2 IQGAP2 TP73 DGKI OLFML2A PHKG1 CORO2B WRAP73 SLC45A2 ANGPTL2 EIF4H PLCH2 FAM20C AACS KDF1 MED18 CHSY1 FUS TBL2 CORIN SLC9A8 GALNT17 PRKCZ IFNLR1 GTF2H3 NR0B2 ANXA10 SEPTIN14 SLC25A34 BAIAP2L1 SYNC PDE6D CHI3L1 OLFM1 AP5Z1 PDIA3 PID1 VIT ME3 GLT6D1 GPATCH11 PRKCB DCDC2 AK8 ADAM23 ARID1A RABGEF1 TBC1D10B CCZ1 NACC2 DBH PSPH PRKRIP1 FIBCD1 SKI NSMAF TTC16 IL4R MAPKAP1 SNX4 NUDC SEC16A FAM78A RGS7 CIZ1 YWHAG NOXRED1 FSIP1 NHSL3 DTX2 ASTN1 DNAJC16 GARNL3 FOXRED2 FRMD5 QSOX2 SYNDIG1 PDXDC1 GNG2 EIF3D TPRG1L KCNAB2 KCNT1 PLEKHM2 UBAC1 BACH2 CAMSAP1 RADIL ABCA5 AK1 PIGV TENT5B EIF2B1 ILF3 TXN2 AK2 TYW1 COL8A1 EIF3I LRWD1 ABL1 COLGALT2 CLIC4 ZNF713 LFNG MDM4 LMTK2 MTUS1 EXOC2 SNTN SEC14L2 CLIC5 SRRM4 SLC16A14 PDGFRL ST6GALNAC6 GALNT14 CENPL DCDC2B GSG1L TUSC3 LIMK1 NOS2 SUMF2 RPL35 SDC3 BRD3 SPEN YARS1 BUD23 NR5A1 BMS1 PSMB7 MATN1 ZNF362 AUNIP NUDT6 PKHD1 RBAK RREB1 PITRM1 TACR1 RABL6 TENM2 PAFAH2 AGK PSME4 EIF3CL FBLIM1 CACNG2 CD164L2 TMEM234 RC3H2 VSX1 SPACA9 TMX2 CPED1 MRPL19 AGPAT2 RPS6KA1 TMEM248 GDI2 NR6A1 ABCA6 NMUR1 HPS3 HSD3B7 ABCA9 RSPH10B HIP1 KCTD7 FMO2 ZNF688 KSR2 MAN1C1 BAZ1B TSLIG1 PTPRU MYMK HSD17B12 IL21R LCNL1 LHX3 EIF2AK2 WWOX IRF4 MTAP PANK4 ZBTB8A TRIP12 STRN ITGAD ADAMTSL2 SSPN DOCK4 LCLAT1 PNPLA7 DNAJC8
Column: 12864_2019_5786_MOESM2_ESM.txt--wikigene_name
Caption: results are presented in Additional file 1: Table S1 for DH and Additional file **2**  Table S2. Significant SNP markers (FDR < 0.10) for milk oligosaccharides for Danish Jersey. (TXT 1411 kb)

Paper: PMC6532250
